Paper: PMC12744195
Source: Rummagene, which extracts columns of genes from supplementary tables. Genes are given as human symbols even where the study used another organism, and not in the table's order.

Column: CTS-19-e70442-s001.docx-2-Gene
Genes (9): SLCO1B1, CYP2C9, CYP3A5, CYP2C19, OPRM1, CYP1A2, VKORC1, CYP2D6, CYP3A4
